Paper: PMC3026046
Source: Rummagene, which extracts columns of genes from supplementary tables. Genes are given as human symbols even where the study used another organism, and not in the table's order.

Column: pone.0016047.s008.xls-Homo_sapiens-Unnamed_1
Caption: over 152 genes, encoding a total of 267 PDZ domains (Fig. 1B, S1B, S2, **File S2**)  Excel file containing the details of the PDZome described in this study. (XLS)  Click here for additional data file
Genes (129): APBA3, LIN7B, MAGI2, SNTB1, PARD3, MAST3, SHROOM2, STXBP4, FRMPD1, APBA2, SNTG1, PTPN4, KIAA1614, PPP1R9A, HTRA1, CNKSR1, INTU, SNTG2, SYNPO2L, GRIP2, MAST2, PDZD8, DLG3, PDZD11, SIPA1L1, DLG1, ARHGEF11, RAPGEF2, MAST4, PCLO, MPP1, PDZK1, MAST1, CNKSR3, RGS3, PDLIM4, PPP1R9B, GOPC, CNKSR2, RIMS2, TAMALIN, AHNAK, PTPN3, RHPN2, SDCBP2, SIPA1L2, FRMPD4, PDLIM3, PICK1, TJP3, LIN7C, SDCBP, PARD6B, DLG2, PDLIM2, GIPC2, SNTA1, USH1C, GIPC1, DVL2, ARHGAP21, MPP2, MAGI1, RGS12, HTRA2, SIPA1L3, LNX2, WHRN, PDZRN3, PARD6G, LIN7A, FRMPD3, LNX1, NHERF1, CARD10, PTPN13, RIMS1, IL16, PDLIM1, PARD3B, LIMK2, SNX27, LMO7, GIPC3, DLG4, SCRIB, APBA1, PSMD9, RAPGEF6, MPP7, DVL1, AFDN, NHERF2, DEPTOR, PDZD2, MAGI3, SYNPO2, LIMK1, PRX, NOS1, MYO18A, CASK, SIPA1, GRIP1, MPDZ, RHPN1, CYTIP, TIAM1, SNTB2, TIAM2, FRMPD2, DVL3, MPP4, PDZRN4, PDLIM5, TAX1BP3, DLG5, NHERF4, LRRC7, HTRA3, TJP2, MPP3, PDLIM7, PDZD7, SHANK1, PARD6A, LDB3, PALS1, HTRA4

Column: pone.0016047.s008.xls-Homo_sapiens-Unnamed_3
Genes (128): CARD14, PTPN13, PTPN4, AFDN, PTPN3, GIPC1, CARD10, RIMS2, GORASP2, CNKSR2, LNX1, KIAA1614, LDB3, PDZD4, DLG1, DEPTOR, MAST4, SNTB2, MAGI3, MAST1, TIAM2, DLG2, GOPC, MPP2, ARHGAP10, PDZD8, APBA2, ARHGEF11, LNX2, RAPGEF6, SHROOM2, SIPA1L3, AHNAK, DVL1, SHROOM4, HTRA2, TAX1BP3, PDLIM4, RGS12, LIN7A, PDLIM5, DVL2, APBA1, SYNJ2BP, PDZD7, PICK1, NHERF1, NHERF4, LIN7B, TJP3, LIN7C, CARD11, SNX27, MAGI2, PDZRN3, PALS1, MPP7, GRIP1, AHNAK2, SIPA1L2, SIPA1, CNKSR1, PRX, RAPGEF2, FRMPD3, SHANK3, LIMK2, PREX1, LMO7, DLG4, SYNPO2, STXBP4, PATJ, RGS3, SHANK1, SNTG1, TIAM1, TAMALIN, PDZRN4, MAST3, PDZD11, FRMPD4, MPP3, SIPA1L1, MYO18A, CASK, PARD6A, PDZK1, MPDZ, LIMK1, SCRIB, GIPC3, GRID2, MAGI1, HTRA3, PARD3B, MPP1, RIMS1, PDZD2, PSMD9, SNTB1, DLG5, HTRA4, SYNPO2L, FRMPD1, CYTIP, SHANK2, NHERF2, SNTG2, DVL3, PARD6B, MAST2, TJP2, HTRA1, INTU, PARD6G, DLG3, GIPC2, PDLIM2, CNKSR3, MPP4, MAGIX, FRMPD2, PREX2, PPP1R9A, IL16, ERBIN, GRIP2

Column: pone.0016047.s008.xls-Xenopus_Tropicalis-Unnamed_1
Genes (94): LIN7A, HTRA2, APBA1, PTPN3, PDZD8, MAST2, GRIP2, DLG5, PDZRN3, SIPA1L3, PTPN13, MPP2, DVL1, SDCBP2, PREX1, MAST3, FRMPD4, TJP3, MAGI3, ARHGAP21, DLG4, SIPA1, GOPC, PREX2, HTRA3, LNX1, DVL2, MAGI1, PPP1R9A, SYNJ2BP, GIPC1, DLG3, LIN7C, ARHGEF12, MAST4, RGS12, DLG2, SHROOM2, HTRA1, CNKSR3, SYNPO2L, TIAM1, SNTA1, NOS1, MAST1, RAPGEF2, CARD14, WHRN, LIN7B, ARHGAP23, SNTG1, CYTIP, PDZK1, GIPC2, PDZD11, FRMPD3, LMO7, MPDZ, DEPTOR, SIPA1L2, GIPC3, SIPA1L1, RIMS2, INTU, TJP2, SHANK3, RHPN2, PTPN4, SNX27, DVL3, CNKSR2, SNTG2, PATJ, GRIP1, APBA2, ARHGEF11, PALS1, PDZD2, RIMS1, PDZD4, SNTB2, NHERF2, LIMK2, SNTB1, FRMPD1, PDZRN4, MPP7, SHANK1, TAMALIN, PDZD7, TJP1, PPP1R9B, MAGI2, HTRA4

Column: pone.0016047.s008.xls-Gallus_gallus-Unnamed_1
Genes (107): RAPGEF6, DVL1, NOS1, TJP2, SDCBP, SIPA1L2, SYNPO2, MAGI3, SNTB2, GIPC1, PTPN13, CARD11, MAGI1, RGS3, HTRA1, PDZRN3, GRID2, NHERF4, IL16, PDZD7, ARHGAP21, LIN7B, TAX1BP3, SNTA1, PDZRN4, APBA2, GIPC2, PARD6G, LDB3, AFDN, MPP2, SHANK1, CASK, LNX2, MPP7, SNTB1, PDZK1, CYTIP, LIMK1, PTPN3, DLG1, PDZD11, FRMPD3, AHNAK2, PDZD8, PDLIM4, TAMALIN, SHROOM1, PALS1, CNKSR2, INTU, SDCBP2, MPP4, MAST3, TIAM1, SCRIB, MPDZ, AHNAK, DEPTOR, PREX1, APBA1, FRMPD2, PTPN4, MAST2, MPP3, SNTG2, NHERF2, MPP1, SNX27, SIPA1L1, TJP3, HTRA2, NHERF1, LIN7C, DVL3, DVL2, RHPN1, LNX1, SHROOM4, DLG5, RGS12, KIAA1614, RAPGEF2, MAST4, SYNJ2BP, CNKSR1, STXBP4, TIAM2, SNTG1, DLG2, GORASP2, PARD6B, MAGIX, PDZD2, LIN7A, SYNPO2L, RHPN2, FRMPD4, SHROOM2, GOPC, PSMD9, LMO7, HTRA3, MAGI2, DLG3, CARD10, LIMK2

Column: pone.0016047.s008.xls-Tetraodon_nigroviridis-Unnamed_1
Genes (100): SIPA1, PDLIM3, GRID2, PDZD11, MAGI3, PDZK1, LIMK2, ARHGAP21, DLG4, MYO18A, MAGI2, MPP2, NHERF1, CASK, LIN7A, NHERF4, MPP1, FRMPD4, SNTG1, PDZRN4, ARHGEF11, RAPGEF6, USH1C, AFDN, SIPA1L3, CARD10, RHPN1, LIMK1, GORASP2, GRIP1, RHPN2, PATJ, SIPA1L2, DLG3, KIAA1614, MAST3, SNTG2, PDLIM7, APBA1, FRMPD2, AHNAK2, CARD14, DVL1, MPDZ, NOS1, PDLIM1, SIPA1L1, LIN7B, PDZD7, AHNAK, RGS3, LNX2, GIPC2, DEPTOR, PTPN4, SHANK1, PDLIM5, SHANK2, TIAM2, INTU, NHERF2, HTRA4, PDLIM4, APBA2, PTPN13, MPP4, STXBP4, DVL2, PTPN3, RASIP1, PICK1, TJP3, ARHGEF12, GRIP2, LMO7, FRMPD3, GIPC1, RAPGEF2, SNTA1, PPP1R9B, FRMPD1, TIAM1, SNTB1, PREX2, MAGI1, GOPC, PCLO, TJP2, DLG2, DLG5, SHANK3, LDB3, PDZD4, SNX27, SHROOM2, TAX1BP3, PDZD8, CARD11, DVL3, PRX
